Source: Rummagene, which extracts columns of genes from supplementary tables. Genes are given as human symbols even where the study used another organism, and not in the table's order.

Genes (52): AKAP5, BCL2, BCL2L1, CABIN1, CALM3, CAMK4, CASP3, CHP1, CREBBP, CSNK1A1, CSNK2A1, EP300, FKBP1A, FKBP8, GSK3B, KPNA2, KPNB1, MAP3K1, MAP3K8, MAPK14, MAPK3, MAPK8, MAPK9, MEF2D, NFATC1, NFATC2, NFATC3, NUP214, PIM1, PPP3CA, PPP3CB, PPP3R1, PRKACA, PRKCA, PRKCB, PRKCD, PRKCE, PRKCG, PRKCH, PRKCQ, PRKCZ, RAN, RCAN1, RCAN2, SFN, XPO1, YWHAB, YWHAE, YWHAG, YWHAH, YWHAQ, YWHAZ
Column: 42003_2022_3031_MOESM9_ESM.xlsx-Figure_5a_conditioned_pvalues-gene; 42003_2022_3031_MOESM9_ESM.xlsx-Figure_5a_unconditioned_pvalues-gene
Caption: a **18**  Suppl Data 18

Genes (44): BAD, BCL2, BCL2L1, CAMK4, CASP3, CREBBP, CSNK1A1, CSNK2A1, EP300, FKBP1A, GSK3B, KPNB1, MAP3K1, MAPK14, MAPK3, MAPK8, MAPK9, MEF2D, NFATC1, NFATC2, NFATC3, NR4A1, NUP214, PPP3CA, PPP3CB, PPP3R1, PRKACA, PRKCA, PRKCB, PRKCD, PRKCE, PRKCG, PRKCH, PRKCQ, PRKCZ, RAN, SFN, XPO1, YWHAB, YWHAE, YWHAG, YWHAH, YWHAQ, YWHAZ
Column: 42003_2022_3031_MOESM9_ESM.xlsx-Figure_5a_gene_connections-Gene_1
Caption: a **18**  Suppl Data 18

Genes (52): AKAP5, BAD, BCL2, BCL2L1, CABIN1, CALM3, CAMK4, CASP3, CHP1, CREBBP, CSNK1A1, CSNK2A1, EP300, FKBP8, GSK3B, KPNA2, KPNB1, MAP3K1, MAP3K8, MAPK14, MAPK3, MAPK8, MAPK9, MEF2D, NFATC1, NFATC2, NFATC3, NR4A1, NUP214, PIM1, PPP3CA, PPP3CB, PPP3R1, PRKACA, PRKCA, PRKCB, PRKCD, PRKCE, PRKCG, PRKCH, PRKCQ, PRKCZ, RAN, RCAN1, RCAN2, SFN, YWHAB, YWHAE, YWHAG, YWHAH, YWHAQ, YWHAZ
Column: 42003_2022_3031_MOESM9_ESM.xlsx-Figure_5a_gene_connections-Gene_2
Caption: a **18**  Suppl Data 18

Genes (844): AAMP, ABHD1, ACAD10, ACAP3, ACHE, ACO2, ACSL6, ACSS2, ACTL6B, ACTR1A, ADAD1, ADAM15, ADAM30, ADCY3, ADO, AGAP5, AK5, AKAP11, ALDH2, AMIGO3, AMT, AMZ1, ANGPTL3, ANKRD55, ANKRD65, AP4B1, AP5B1, APEH, APOBR, AQP12A, AQP12B, ARFRP1, ARHGEF2, ARIH2, ARL3, ARPC1A, ARPC2, AS3MT, ASCC2, ASIC2, ASXL1, ATAD3B, ATAD3C, ATG16L1, ATG4B, ATG4C, ATP2A1, ATP6V0A1, ATRAID, ATXN2, ATXN2L, AUH, AURKAIP1, B3GALT6, BABAM2, BACH2, BANF1, BANK1, BAZ2B, BCL2L15, BCL9L, BLTP1, BLZF1, BORCS7, BRAP, BRDT, BSN, BTBD8, C10orf95, C17orf67, C1QTNF12, C1orf141, C1orf146, C1orf53, C20orf173, C2CD4D, C3orf18, C3orf62, C5orf47, C7, CA11, CABP7, CACNA1S, CACNA2D2, CAD, CALB1, CAMK2G, CAMKV, CAMSAP2, CARD6, CARD9, CAST, CATIP, CATSPERZ, CAVIN1, CCDC116, CCDC121, CCDC122, CCDC134, CCDC181, CCDC71, CCDC8, CCDC88B, CCL11, CCL7, CCL8, CCNL2, CCNY, CCR1, CCR2, CCR3, CCR5, CCR6, CCRL2, CD19, CD226, CD244, CD28, CD302, CD40, CD6, CDC42SE2, CDHR4, CDK12, CDKAL1, CELF3, CELSR3, CENATAC, CENPM, CENPO, CEP250, CEP43, CFL1, CHP2, CIMIP7, CISD1, CIT, CLN3, CLTC, CNNM2, CNTF, CNTNAP1, COL7A1, COMMD7, CPEB4, CPLX4, CPNE1, CPTP, CRB1, CREM, CRIPTO, CRTC3, CSDC2, CSF2, CSF3, CST6, CTIF, CTSW, CUL2, CUX2, CWH43, CXCL1, CXCL2, CXCL3, CXCL5, CXCL6, CXCR1, CXCR2, CXCR5, CYB561D2, CYLD, CYP17A1, D2HGDH, DAG1, DAGLA, DALRD3, DAP, DAP3, DCLRE1B, DCTN4, DCUN1D4, DDX6, DECR1, DEMA1, DENND1B, DESI1, DGKD, DGKE, DHX40, DNAJB4, DNAJC27, DNAJC28, DNAJC4, DNAJC5G, DNLZ, DNMT3A, DNMT3B, DNMT3L, DOCK3, DOCK7, DOK6, DOK7, DONSON, DPH5, DPM3, DRAP1, DTYMK, DVL1, DYDC1, DYDC2, DYRK3, EDEM2, EFCAB8, EFEMP2, EFNA1, EFNA3, EFNA4, EFR3B, EGR2, EIF1AD, EIF2B4, EIF3C, EIF3CL, EIF6, EMSY, ENOX1, ENTR1, ENTREP3, EP300, EPHB4, EPHX4, EPO, ERAP1, ERAP2, ERBB2, ERGIC1, ERGIC3, ERP29, ERRFI1, EVI5, EXTL2, EZH1, F12, F5, FADS1, FADS2, FADS3, FAP, FBXL20, FBXO24, FCAR, FCGR2A, FCGR3A, FDPS, FDX2, FEN1, FERMT3, FGF21, FIBP, FLRT1, FNDC4, FNIP1, FOSL1, FOSL2, FOXR1, FRYL, FUBP1, FUT1, FUT2, GAL3ST2, GALC, GBA1, GCA, GCG, GCKR, GDF5, GFI1, GGT7, GIGYF1, GIPC2, GLMN, GLYAT, GMEB2, GMPPB, GNA12, GNAI2, GNAT1, GNB2, GON4L, GPBAR1, GPN1, GPR137, GPR18, GPR183, GPR25, GPR35, GPR65, GPSM1, GPX1, GPX4, GRB7, GRK6, GRP, GSDMA, GSDMB, GSS, GTF3C2, HCK, HCN3, HECTD4, HELZ2, HEMK1, HGFAC, HHEX, HIF3A, HINT1, HIPK1, HLA-B, HLA-C, HLA-DQA1, HLA-DQA2, HLA-DQB1, HLA-DQB2, HLA-DRB1, HLA-DRB5, HORMAD2, HOXA1, HOXA2, HOXA3, HOXA4, HOXA5, HSD17B1, HSPA6, HYAL1, HYAL3, ICAM3, ICAM5, ICOSLG, IDE, IFIH1, IFNAR1, IFNGR2, IFRD2, IFT172, IHO1, IKZF1, IKZF3, IL10, IL10RB, IL12B, IL18R1, IL18RAP, IL19, IL1R1, IL1R2, IL2, IL21, IL23R, IL27, IL2RA, IL3, IL33R, IL36R, IL5, IMPDH2, INAVA, ING5, INKA1, INPP5E, INSL6, INTS11, IP6K1, IP6K2, IPMK, IQGAP1, IRF1, IRF4, IRGM, ITCH, ITGB6, ITLN1, ITLN2, ITSN1, IZUMO1, JAK2, JAZF1, KAT5, KCNH7, KCNK4, KEAP1, KIF11, KIF1A, KIF21B, KIF3B, KIR3DL1, KIR3DL2, KLHDC8B, KPNA7, KRTCAP2, KRTCAP3, KSR1, L3MBTL2, LACC1, LAMTOR2, LAT, LGALS9, LHX9, LIF, LIME1, LINGO4, LITAF, LIX1, LMAN2, LMNA, LNPEP, LPXN, LRPAP1, LRRC2, LRRC3C, LRRC66, LRRK2, LSMEM2, LTBR, LY75, LY9, LYRM7, MACROD1, MAGI3, MAMSTR, MAP1B, MAP1LC3A, MAP3K11, MAP3K8, MAP4K4, MAPKAPK2, MAPKAPK3, MAPKAPK5, MAPRE1, MARCHF7, MED24, MEI1, MEX3A, MIEN1, MIGA1, MLX, MMP24, MMP9, MON1A, MOSPD3, MPV17, MRPL20, MRPL23, MRPL33, MRPL9, MRPS27, MST1, MST1R, MSTO1, MTHFD2L, MTMR3, MTX1, MUC1, MUC19, MUC3A, MUS81, MXD3, MXRA8, MYH7B, MYOZ1, MYOZ3, MYRF, NAA25, NAGLU, NBN, NCKIPSD, NCOA1, NCOA6, NCR1, NDFIP1, NDST2, NDUFAF3, NEU4, NEUROD2, NEXN, NFATC1, NFATC2IP, NICN1, NKX2-3, NME7, NOD2, NOL4L, NOTCH2, NPIPB6, NPIPB7, NPIPB8, NPIPB9, NPRL2, NR5A2, NRBP1, NTN5, NUDT22, NUPR1, OAZ3, OCIAD1, OCIAD2, OLFML3, OR10Q1, OR5B12, OR5B2, OR5B21, OR9Q2, ORMDL3, OSGIN2, OSM, OSMR, OTUD3, OVOL1, P4HA2, P4HTM, PAPOLG, PARK7, PCNX3, PCOLCE, PDCD1, PDE4A, PDLIM4, PEX13, PF4V1, PFKFB4, PFN3, PGAP3, PHACTR2, PHETA1, PHTF1, PIGU, PKLR, PLA2G2E, PLA2G4A, PLA2R1, PLAGL2, PLAU, PLCB3, PLEKHH2, PLEKHH3, PMM1, PMPCA, PNKD, PNMT, POFUT1, POFUT4, POLR2E, POLR3H, POMC, POP7, PPBP, PPIL2, PPM1G, PPP1R14B, PPP1R1B, PPP5C, PRDM1, PRDX5, PREB, PRKAA1, PRKAB1, PRKAR2A, PRKCB, PRM1, PRM2, PRM3, PROCR, PRR30, PRR33, PRXL2A, PSMC3IP, PSMD3, PTCD2, PTGER4, PTGFR, PTK2B, PTPN11, PTPN2, PTPN22, PTPRC, PTPRK, PTRHD1, PUS10, PUSL1, QRICH1, QSOX2, RAB25, RAB3IL1, RABEP2, RAD51B, RANGAP1, RAPGEF6, RASA2, RASGRP1, RASIP1, RASSF1, RAVER1, RAX, RBKS, RBM5, RBM6, RBPJ, RCL1, REDIC1, REG4, REL, RELA, RETREG3, REV3L, RGS12, RGS14, RICTOR, RIIAD1, RIMBP3C, RIPK2, RIT1, RMI2, RNASEH2C, RNASET2, RNF123, RNF145, RNFT1, RORC, RPAP2, RPH3A, RPL3, RPL37, RPL6, RPS25, RPS6KA4, RPS6KB1, RSBN1, RSPH3, RSPO3, RTEL1, RTP3, RUFY4, RUSC1, RXFP4, S1PR5, SACK1C, SACK1E, SANBR, SART1, SBK1, SBNO2, SCNN1A, SCNN1D, SDF2L1, SDF4, SEC16A, SEC24C, SEMA3F, SFXN2, SGCB, SGF29, SH2B1, SH2B3, SH2D4B, SHISA5, SHISA8, SIPA1, SKAP2, SLAIN2, SLAMF7, SLC10A4, SLC11A1, SLC12A5, SLC12A9, SLC19A2, SLC22A23, SLC22A4, SLC22A5, SLC25A20, SLC26A6, SLC2A13, SLC2A4RG, SLC30A3, SLC30A7, SLC34A1, SLC37A4, SLC39A11, SLC4A1AP, SLC50A1, SLC5A6, SLC60A2, SLC68A1, SLC7A10, SLC9A4, SMAD3, SMAD7, SMIM3, SNAPC4, SNU13, SNX17, SNX20, SNX27, SNX32, SP110, SP140, SP140L, SPAG4, SPATA18, SPATA31H1, SPHK2, SPMIP7, SPNS1, SPRED2, SREBF2, SRRT, STARD3, STAT1, STAT3, STAT4, STAT5A, STAT5B, STIP1, STMN3, STMN4, SUFU, SULT1A1, SULT1A2, SULT2B1, SUN5, SYNGR1, SYNPO2L, SYT11, TAB2, TAGAP, TAS1R3, TCAP, TCF23, TCTA, TDRKH, TEC, TEF, TFR2, TGFBR3, THADA, THAP12, THAP4, THBS3, THEM4, THEM5, THEMIS, TM9SF4, TMBIM1, TMEM116, TMEM135, TMEM171, TMEM174, TMEM233, TMEM258, TMEM50B, TMEM89, TNFRSF13C, TNFRSF4, TNFRSF6B, TNFRSF9, TNFSF15, TNFSF8, TNNI2, TNNT3, TNP2, TOB2, TP53INP2, TRAF3IP2, TRAFD1, TRAIP, TRAPPC4, TRIM35, TRIM46, TRIM54, TRIM8, TRIP6, TRMT112, TRPC4AP, TRPT1, TSPAN14, TTC33, TUBD1, TUBG1, TUBG2, TUFM, TUSC2, TYK2, UBA7, UBAC2, UBE2D1, UBE2J2, UBE2L3, UBE2V2, UBLCP1, UBQLN4, UCN, UCN2, UFSP1, UPK2, UQCC1, UQCR10, UQCRC1, USP1, USP19, USP33, USP34, USP4, USP40, UTS2, VEGFB, VMP1, VPS25, VWA1, VWC2, WBP1L, WDR6, XPO1, XRCC6, YDJC, YPEL1, YY1AP1, ZBTB38, ZBTB46, ZC3H7B, ZFP36L1, ZFP36L2, ZFP91, ZGLP1, ZGPAT, ZMAT5, ZMIZ1, ZMYND10, ZNF300, ZNF365, ZNF366, ZNF513, ZNF831, ZPBP, ZPBP2, ZSWIM8, ZZZ3
Column: 42003_2022_3031_MOESM6_ESM.xlsx-Supplementary_Data_7b-Unnamed_1
Caption: previous study of Finucane and colleagues19 (Methods), using transcriptome-wide and genome-wide reference data of **4**  Suppl Data 4-15

Genes (800): AAMP, ACAD10, ACAP3, ACHE, ACSL6, ACSS2, ACTL6B, ACTR1A, ADA, ADAD1, ADCY3, ADO, AGAP5, AHR, ALDH2, ALDOA, AMIGO3, AMT, AMZ1, ANKRD44, ANKRD55, ANKRD65, AP4B1, APEH, APOBR, AQP12A, AQP12B, ARFRP1, ARIH2, ARL3, ARPC1A, ARPC2, AS3MT, ASCC2, ASIC2, ASPHD1, ASXL1, ASZ1, ATAD3B, ATAD3C, ATG16L1, ATG4B, ATP2A1, ATP6V0A1, ATXN2, ATXN2L, AUH, AURKAIP1, B3GALT6, BACH2, BAZ2B, BCL2L15, BCL7C, BLTP1, BLZF1, BOLA2B, BOLL, BORCS5, BORCS7, BRAP, BRDT, BSN, BTBD8, C10orf95, C11orf71, C17orf67, C1QTNF12, C1orf141, C1orf146, C1orf53, C20orf173, C2CD4D, C3orf18, C3orf62, C5orf47, C7, CABP7, CACNA1S, CACNA2D2, CALB1, CALM3, CAMK2G, CAMKV, CAMSAP2, CARD6, CARD9, CAST, CATIP, CATSPERZ, CAVIN1, CCDC116, CCDC122, CCDC181, CCDC71, CCDC82, CCDC88B, CCL11, CCL7, CCL8, CCNL2, CCNY, CCR1, CCR2, CCR3, CCR5, CCR6, CCRL2, CD19, CD226, CD244, CD28, CD2BP2, CD302, CD40, CD6, CDC42SE2, CDH1, CDH3, CDHR4, CDK12, CDKAL1, CELF3, CELSR3, CENPO, CEP250, CEP43, CEP72, CEP97, CFAP119, CFTR, CHP1, CHP2, CIMIP7, CISD1, CISD2, CIT, CLN3, CLTC, CNNM2, CNTF, CNTNAP1, COL7A1, COMMD7, COQ10B, CORO1A, CPEB4, CPNE1, CPTP, CRB1, CREM, CRIPTO, CRTC3, CSF2, CSF3, CTIF, CUL2, CUX2, CXCL1, CXCL2, CXCL3, CXCL5, CXCL6, CXCR1, CXCR2, CYB561D2, CYLD, CYP17A1, CYTH1, D2HGDH, DAG1, DAGLA, DALRD3, DAP, DCLRE1B, DCTN4, DCTPP1, DECR1, DEMA1, DENND1B, DGKD, DGKE, DHX40, DLD, DLL4, DNAJC27, DNAJC4, DNLZ, DNMT3A, DNMT3B, DNMT3L, DOC2A, DOCK3, DOK6, DOK7, DPH5, DTYMK, DUSP16, DVL1, DYDC1, DYDC2, DYRK3, EDEM2, EFCAB8, EFR3B, EGR2, EIF3C, EIF3CL, EIF6, EMSY, ENOX1, ENTR1, EPHB4, EPHX4, EPO, ERAP1, ERAP2, ERBB2, ERGIC1, ERGIC3, ERP29, ERRFI1, EVI5, EVX1, EXD1, EXTL2, EZH1, F12, F5, FADS1, FADS2, FADS3, FAP, FBXL20, FBXO24, FCAR, FCGR2A, FCGR3A, FDX2, FEN1, FERMT3, FIMP1, FLRT1, FNIP1, FOSL2, GAL3ST2, GALC, GCA, GCG, GDF5, GDPD3, GFI1, GGT7, GIGYF1, GLMN, GLT8D1, GLYAT, GMEB2, GMPPB, GNA12, GNAI2, GNAT1, GNB2, GNG8, GNL3, GPBAR1, GPR137, GPR18, GPR183, GPR25, GPR35, GPR65, GPSM1, GPX1, GPX4, GRB7, GRK6, GSDMA, GSDMB, GSS, HCK, HDAC7, HECTD4, HELZ2, HEMK1, HES5, HGFAC, HHEX, HINT1, HIPK1, HIRIP3, HLA-DQA1, HLA-DQA2, HLA-DQB1, HLA-DQB2, HLA-DRB1, HLA-DRB5, HNF4A, HORMAD2, HOXA10, HOXA11, HOXA13, HOXA9, HSD17B1, HSPA6, HSPD1, HSPE1, HYAL1, HYAL3, ICAM3, ICAM5, ICOSLG, IDE, IFIH1, IFRD2, IHO1, IKZF1, IKZF3, IL10, IL12B, IL18R1, IL18RAP, IL19, IL1R1, IL1R2, IL2, IL21, IL23R, IL27, IL2RA, IL3, IL33R, IL36R, IL5, IMPDH2, IMPG2, INAVA, ING5, INKA1, INO80, INO80E, INPP5E, INSL6, INTS11, IP6K1, IP6K2, IPMK, IQGAP1, IRF1, IRF4, IRF5, IRGM, ITCH, ITGB6, ITIH1, ITIH3, ITIH4, ITLN1, ITLN2, ITPKA, JAK2, JRKL, KCNH7, KCNK4, KCTD13, KEAP1, KIF11, KIF1A, KIF21B, KIF3B, KIR3DL1, KIR3DL2, KLHDC8B, KPNA7, LACC1, LAMB1, LAT, LHX9, LIF, LIME1, LINGO4, LITAF, LIX1, LMAN2, LNPEP, LPXN, LRPAP1, LRRC2, LRRC3C, LRRK2, LSMEM2, LTK, LY75, LY9, LYRM7, MACROD1, MAGI3, MAML2, MANBA, MAP1B, MAP1LC3A, MAP3K8, MAP4K4, MAPK3, MAPKAPK2, MAPKAPK3, MAPKAPK5, MAPRE1, MARCHF7, MARS2, MED24, MIEN1, MLX, MMEL1, MMP24, MMP9, MOB4, MON1A, MOSPD3, MRPL20, MRPL23, MRPL9, MRPS27, MST1, MST1R, MTHFD2L, MTMR3, MUC19, MUC3A, MUSTN1, MXD3, MXRA8, MYH7B, MYOZ1, MYOZ3, MYRF, NAA25, NAGLU, NBN, NCKIPSD, NCOA1, NCOA6, NCR1, NDFIP1, NDST2, NDUFAF1, NDUFAF3, NEK4, NEU4, NEUROD2, NFATC1, NFATC2IP, NFKB1, NFKBIZ, NICN1, NISCH, NKX2-3, NME7, NOD2, NOL4L, NPIPB6, NPIPB7, NPIPB8, NPIPB9, NPRL2, NR5A2, NT5DC2, NUDT22, NUPR1, NUSAP1, NXPE1, NXPE3, NXPE4, OAZ3, OIP5, OLFML3, OR10Q1, OR5B12, OR5B2, OR5B21, OR9Q2, ORMDL3, OSGIN2, OSM, OSMR, OTUD3, P4HA2, P4HTM, PANK4, PAPOLG, PARK7, PBRM1, PCNP, PCOLCE, PDCD1, PDE4A, PDLIM4, PEX13, PF4V1, PFKFB4, PFN3, PGAP3, PHACTR2, PHETA1, PHKG2, PHTF1, PIGU, PKIG, PLA2G2E, PLA2G4A, PLA2R1, PLAGL2, PLAU, PLCB3, PLCH2, PLCL1, PLEKHH2, PLEKHH3, PMPCA, PNKD, PNMT, POFUT1, POFUT4, POLR2E, POMC, POP7, PPA2, PPBP, PPIL2, PPP1R14B, PPP1R1B, PPP4C, PRDM1, PRDX5, PRKAA1, PRKAB1, PRKAR2A, PRKCB, PROCR, PRR33, PRXL2A, PRXL2B, PSMC3IP, PSMD3, PTCD2, PTGER4, PTGIR, PTK2B, PTPN11, PTPN2, PTPN22, PTPRC, PTRHD1, PUS10, PUSL1, QRICH1, QSOX2, RAB3IL1, RABEP2, RAD51B, RAPGEF3, RAPGEF6, RASGRP1, RASSF1, RAVER1, RBM5, RBM6, RBM7, RBPJ, RCL1, REDIC1, REL, RETREG3, REV3L, REXO2, RFT1, RFTN2, RGS12, RGS14, RICTOR, RIIAD1, RIMBP3C, RIPK2, RNASET2, RNF123, RNF145, RNF186, RNF40, RNFT1, RORC, RPAP1, RPAP2, RPH3A, RPL24, RPL3, RPL37, RPL6, RPS6KA4, RPS6KB1, RSBN1, RTEL1, RTF1, RTP3, RUFY4, S1PR5, SACK1C, SANBR, SATB2, SBK1, SBNO2, SCNN1D, SDF2L1, SDF4, SEC16A, SEC24C, SEMA3F, SENP7, SEPHS2, SERINC3, SF3B1, SFMBT1, SFXN2, SGF29, SH2B1, SH2B3, SH2D4B, SHISA5, SLAMF7, SLC11A1, SLC12A5, SLC12A9, SLC19A2, SLC22A23, SLC22A4, SLC22A5, SLC25A20, SLC26A3, SLC26A6, SLC2A13, SLC2A4RG, SLC30A7, SLC34A1, SLC39A11, SLC48A1, SLC60A2, SLC68A1, SLC7A10, SLC9A3, SLC9A4, SLC9B1, SLC9B2, SMAD3, SMAD7, SMIM3, SNAPC4, SNX20, SNX27, SPAG4, SPCS1, SPMIP7, SPNS1, SPRED2, SRRT, STAB1, STARD3, STAT1, STAT3, STAT4, STAT5A, STAT5B, STIMATE, STIP1, STMN3, STMN4, SUFU, SULT1A1, SULT1A2, SULT1A3, SUN5, SYNGR1, SYNPO2L, TAB2, TAOK2, TAS1R3, TBC1D10B, TBX6, TCAP, TCTA, TDRKH, TET2, TFR2, TGFBR3, THADA, THAP12, THAP4, THEM4, THEM5, TIMP2, TLCD3B, TM9SF4, TMBIM1, TMCO4, TMEM116, TMEM135, TMEM219, TMEM233, TMEM258, TMEM89, TNFRSF14, TNFRSF4, TNFRSF6B, TNFRSF9, TNFSF15, TNFSF8, TNNC1, TNNI2, TNNT3, TNPO3, TP53INP2, TPPP, TRAF3IP2, TRAFD1, TRAIP, TRIM35, TRIM8, TRIP6, TRMT10C, TRMT112, TRPC4AP, TRPT1, TSPAN14, TTC33, TTC34, TTPAL, TUBD1, TUBG1, TUBG2, TUFM, TUSC2, TYK2, TYRO3, UBA7, UBAC2, UBE2D1, UBE2D3, UBE2J2, UBE2L3, UBE2V2, UBLCP1, UCN2, UFSP1, UQCC1, UQCR10, UQCRC1, USP19, USP34, USP36, USP4, USP40, UTS2, VEGFB, VMP1, VPS25, VWA1, VWC2, WBP1L, WDR6, WNT2, XPO1, YDJC, YPEL1, YPEL3, ZBTB11, ZBTB46, ZDHHC11, ZDHHC11B, ZFP36L1, ZFP36L2, ZFP90, ZFP91, ZGLP1, ZGPAT, ZMAT5, ZMIZ1, ZMYND10, ZNF300, ZNF365, ZNF366, ZNF48, ZNF629, ZNF688, ZNF689, ZNF747, ZNF764, ZNF768, ZNF771, ZNF785, ZNF831, ZPBP, ZPBP2, ZSWIM8
Column: 42003_2022_3031_MOESM6_ESM.xlsx-Supplementary_Data_7b-Unnamed_2
Caption: previous study of Finucane and colleagues19 (Methods), using transcriptome-wide and genome-wide reference data of **4**  Suppl Data 4-15

Genes (161): ACAD10, ACOXL, ADAD1, ALDH2, ALG9, AMIGO3, AMT, APEH, AQP12A, AQP12B, ARIH2, ATXN2, BACH2, BCL2L11, BLTP1, BRAP, BSN, C11orf52, C3orf18, C3orf62, CACNA2D2, CAMKV, CATSPERZ, CCDC71, CCDC88B, CD226, CD28, CDHR4, CELSR3, CFAP68, CIITA, CIMIP7, CISD2, CLEC16A, COL7A1, CRY1, CUX2, CYB561D2, DAG1, DALRD3, DEXI, DIXDC1, DLAT, DNAJC4, DOCK3, DOK6, ERP29, FDXACB1, FERMT3, FKRP, FLRT1, FOXP1, GMPPB, GNAI2, GNAT1, GPR137, GPR35, GPX1, HDAC7, HECTD4, HEMK1, HES5, HLA-B, HOATZ, HYAL1, HYAL3, IFRD2, IHO1, IL2, IL21, IL2RA, IMPDH2, INKA1, IP6K1, IP6K2, KCNK4, KIF1A, KLHDC8B, LAYN, LSMEM2, MACROD1, MANBA, MAPKAPK3, MAPKAPK5, MICA, MMEL1, MON1A, MST1, MST1R, MTERF2, NAA25, NCKIPSD, NDUFAF3, NFKB1, NICN1, NPRL2, NUDT22, P4HTM, PANK4, PFKFB4, PHETA1, PIH1D2, PLCB3, PLCH2, POU2AF1, PPP1R14B, PPP2R1B, PRDX5, PRKAR2A, PRKD2, PRXL2B, PTPN11, QRICH1, RAPGEF3, RASSF1, RBM17, RBM5, RBM6, RFX4, RNF123, RPH3A, RPL6, RPS6KA4, RSPH1, SDHD, SEMA3F, SH2B3, SHISA5, SIK2, SLC1A5, SLC25A20, SLC26A6, SLC48A1, SLC9B1, SLC9B2, STIP1, STRN4, TCF4, TCTA, TIMM8B, TMEM116, TMEM263, TMEM89, TMPRSS3, TNFRSF14, TRAFD1, TRAIP, TRMT112, TRPT1, TTC34, TUSC2, UBA7, UBASH3A, UBE2D3, UCN2, UQCRC1, USP19, USP4, VEGFB, WDR6, ZMYND10
Column: 42003_2022_3031_MOESM6_ESM.xlsx-Supplementary_Data_7b-Unnamed_3
Caption: previous study of Finucane and colleagues19 (Methods), using transcriptome-wide and genome-wide reference data of **4**  Suppl Data 4-15

Genes (618): ABCB9, ABCD2, ACD, ACKR5, ACO2, ACP2, ACTR1A, ACTR5, ADAMTSL3, ADGRB1, ADM5, AGRP, AIG1, AKAP6, AKT3, ALDH16A1, ALDOA, ALMS1, ALPK3, AMBRA1, ANAPC7, ANKRD13A, ANKRD44, ANKRD45, ANKRD63, ANP32E, AP1G1, AP3B2, AP5B1, APH1A, ARFGAP2, ARHGAP1, ARHGAP9, ARL14EP, ARL3, ARL6IP4, ARPC3, ARTN, AS3MT, ASCL1, ASPHD1, ATF4, ATG13, ATP13A1, ATP2A2, ATP5MJ, ATP5MK, ATP6V0B, ATP6V0D1, ATPAF2, ATXN7, B3GAT1, B3GNT9, B4GALT2, B9D1, BAG4, BAG5, BNIP3L, BOLA2B, BOLL, BORCS7, BORCS8, BRD8, BRINP2, BRINP3, BTBD18, C12orf76, C15orf40, C16orf86, C1orf54, C2orf69, C2orf78, C3orf49, CA14, CACNA1C, CACNA1D, CACNA1I, CACNB2, CACYBP, CALB2, CALHM1, CALHM2, CARMIL2, CCDC134, CCDC175, CCDC24, CCDC39, CCDC63, CCDC9B, CD2BP2, CDC20, CDC25C, CDK2AP1, CENPL, CENPM, CENPT, CEP170, CFL1, CHRNA3, CHRNA5, CHRNB4, CHST4, CIART, CILP2, CKAP5, CKB, CLCN3, CLDN25, CLP1, CLU, CMTR2, CNNM2, CNOT1, CNTN4, COA8, COQ10B, CORO1A, COXFA4L2, CPEB1, CPNE8, CPT1C, CREB3L1, CROT, CSDC2, CSMD1, CSTPP1, CTCF, CTNNA1, CTNND1, CTRL, CTSW, CUL3, CYB5R4, CYP17A1, CYP2D6, CYP2D7, DAAM1, DARS2, DAZL, DCP1A, DCTN2, DCTPP1, DDB2, DDHD2, DDIT3, DESI1, DGKZ, DMTF1, DNAJB7, DOC2A, DOCK10, DOCK4, DOP1A, DPEP2, DPEP3, DPH1, DPH2, DPYD, DRC3, DRG2, DUS2, DUSP11, E2F4, ECM1, EDC4, EFEMP2, EFHD1, EGR1, EHBP1L1, ELAPOR2, ELMO3, ELOVL1, ELOVL7, EMB, ENKD1, ENO1, EP300, EPHX2, EPM2AIP1, EPN2, ERCC8, ESAM, ESRP2, ETF1, EXOC3L1, EXOC6B, F2, FAM124B, FAM13B, FAM216A, FAM53C, FAM89B, FANCL, FBXL8, FCGRT, FES, FGFR1, FHIT, FHOD1, FIBP, FIMP1, FOSL1, FOXG1, FOXP1, FSD2, FSHB, FTCDNL1, FURIN, FXR1, FYRD1, GAB1, GATAD2A, GDPD3, GFOD2, GIGYF2, GIT2, GLI1, GLTP, GMIP, GOLGA6L10, GOLGA6L19, GOLGA6L4, GOLGA6L9, GPM6A, GPN3, GPR135, GPR52, GRAP, GRAPL, GRIA1, GRIN2A, GRM3, GSDME, HAPLN4, HARBI1, HCN1, HDDC3, HIRIP3, HOMER2, HPF1, HS3ST5, HSD11B2, HSPA9, HSPD1, HSPE1, HVCN1, HYDIN, HYI, HYKK, IFT81, IGSF9B, IL20RB, IMMP2L, INA, INHBC, INHBE, INO80E, INPP4B, IPO13, IREB2, IRF3, JKAMP, KAT5, KCNG2, KCNJ13, KCNK7, KCTD13, KCTD19, KDM3B, KDM4A, KIF20A, KIF21A, KIF5A, KLC1, KLHL20, KMT5A, L3HYPDH, L3MBTL2, LCAT, LETM2, LHFPL3, LPAR2, LRP1, LRP4, LRRC36, LRRFIP2, LRRN3, LSM1, LTBP3, LUZP2, MAD1L1, MADD, MAN2A2, MAP3K11, MAPK3, MAPK7, MARK3, MARS2, MARVELD3, MATCAP1, MAU2, MCHR1, MDK, ME1, MED19, MED8, MEF2B, MEF2C, MEI1, MGAT3, MLH1, MMP16, MNT, MOB4, MPHOSPH9, MPPED2, MRM2, MRPS14, MRPS21, MRPS30, MSL2, MSRA, MTMR11, MTRFR, MUS81, MYBPC3, MYO15A, MYO1A, NAB2, NAGA, NAT8, NCK1, NDRG4, NDUFA13, NDUFA6, NDUFAF2, NEK1, NEMP1, NFATC3, NGEF, NMB, NME5, NOSIP, NPTX1, NR1H3, NRGN, NRN1L, NSD3, NSUN6, NT5C2, NUDT1, NUTF2, NXPH4, OGFOD2, OPCML, OR11A1, OR12D2, OR14J1, OR2B3, OR2J2, OR2W1, OR5V1, OR9Q2, OSBPL3, OTUD7B, OVOL1, PACSIN3, PAH, PAK6, PARD6A, PARP8, PBX4, PCCB, PCNX3, PDCD11, PDE4B, PEMT, PGM3, PHETA2, PHLPP2, PKD2L2, PLA2G15, PLCB2, PLCH2, PLCL1, PLCL2, PLEKHG4, PLEKHO1, PLPP5, PMM1, POLR3H, PPP1CC, PPP1R13B, PPP1R16B, PPP2R2A, PPP2R3A, PPP4C, PPTC7, PRC1, PRDX6, PRICKLE2, PRKCB, PRKCD, PRKD1, PRMT7, PRPF3, PRR12, PRRG2, PRSS35, PSD3, PSMA4, PSMB10, PSMC3, PSMD6, PTK2B, PTN, PTPRF, PTPRK, PUS7, QTMAN, R3HDM2, RABGAP1L, RAD9B, RAI1, RAMAC, RANGAP1, RBFOX1, RBM26, RC3H1, RCCD1, RCN3, RD3L, RDH16, REEP2, RELA, RERE, RFT1, RFTN2, RFXANK, RGS6, RILPL2, RIMS1, RIPOR1, RIPPLY2, RNASEH2C, RNF112, RPEL1, RPL13A, RPRD2, RPS11, RPS17, RPTOR, RRAS, RTN1, RTN4RL1, RTN4RL2, RWDD2A, SATB2, SAXO2, SBNO1, SCAF1, SCAND3, SDCCAG8, SEC11A, SELENOH, SEMA6D, SEPHS2, SERPINC1, SERPING1, SETD6, SEZ6L2, SF3B1, SF3B4, SFXN2, SFXN5, SGSM2, SHISA8, SIAE, SIPA1, SLC12A4, SLC25A17, SLC25A45, SLC28A1, SLC32A1, SLC35G2, SLC38A7, SLC39A13, SLC39A8, SLC43A1, SLC45A1, SLC47A1, SLC5A10, SLC66A2, SLC68A1, SLC6A11, SLC7A6, SLC7A6OS, SLC9A5, SLC9C2, SMDT1, SMG6, SMIM15, SMTNL1, SNAP91, SNORC, SNU13, SNX19, SNX32, SPA17, SPATA31D1, SPATS2L, SPI1, SREBF1, SREBF2, SRPK2, SRR, ST13, ST3GAL3, STAC3, STAG1, STAMBP, STAT6, SUFU, SUGP1, SULT1A3, SYNGR1, SZT2, TAB1, TAC3, TAF5, TAOK2, TARS2, TAT, TBC1D10B, TBC1D2, TBC1D5, TBX6, TCF20, TCF4, TCHP, TCTN1, TDRD9, TEF, THEMIS, THOC7, TIE1, TIMM10, TKT, TLCD3B, TM6SF2, TMEM208, TMEM219, TMEM243, TMPRSS5, TMX2, TNFRSF13C, TNN, TOB2, TOM1L2, TPPP3, TPRKB, TRANK1, TRIM27, TRIM35, TRIM8, TRMT61A, TRPV4, TSNARE1, TSNAXIP1, TSR1, TSSK6, TYW5, UBE2L6, UBE3D, UNC45A, USP28, USP38, VPS29, VPS45, VRK2, VSIG2, WBP1L, WBP2NL, WDR73, WHAMM, WNT8A, XPNPEP3, XRCC3, XRCC6, YJEFN3, YPEL3, YPEL4, ZBTB37, ZBTB39, ZC3H7B, ZDHHC1, ZDHHC5, ZEB2, ZFYVE21, ZNF101, ZNF14, ZNF19, ZNF23, ZNF281, ZNF311, ZNF408, ZNF439, ZNF440, ZNF441, ZNF48, ZNF491, ZNF592, ZNF771, ZNF804A, ZNF823, ZSCAN2, ZSWIM6, ZW10
Column: 42003_2022_3031_MOESM6_ESM.xlsx-Supplementary_Data_7b-Unnamed_4
Caption: previous study of Finucane and colleagues19 (Methods), using transcriptome-wide and genome-wide reference data of **4**  Suppl Data 4-15

Genes (137): ABCF1, ABHD15, ACO2, ACYP1, AP1G1, AREL1, ASTN2, ATP5MJ, ATXN1L, BAG5, BEND4, C1orf53, CCDC122, CCDC134, CCDC68, CKB, COA8, CRB1, CRYBA1, CSDC2, DCAF4L1, DCC, DCDC1, DENND1A, DENND1B, DESI1, DHODH, DHX38, DLST, DNAJB7, DNAJC24, EIF2B2, EIF5, ELP4, ENO1, ENOX1, EP300, ESR2, FANCL, FBXL4, FCF1, FLOT1, GFM1, GPD2, HLA-E, HP, HPR, IER3, IMMP1L, IST1, KIAA1143, KIF15, KLC1, L3MBTL2, LACC1, LHX2, LHX9, LRFN5, LTBP2, LXN, MARK3, MCHR1, MDC1, MEF2C, MEI1, MFSD1, MLF1, MLH3, MTHFD1, MYO18A, NEGR1, NEK9, NR4A2, NUFIP2, OLFM4, PGF, PHLPP2, PIPOX, PMFBP1, PMM1, POLR3H, POU3F2, PPP1R13B, PPP1R18, PROX2, RAB27B, RANGAP1, RARRES1, RBFOX1, RCN1, RD3L, RERE, RPS6KL1, RSRC1, SHISA9, SHOX2, SLC25A17, SLC30A9, SLC45A1, SNU13, SORCS3, SOX5, SREBF2, ST13, SYNE2, TCAIM, TCF4, TDRD9, TEF, TENM2, TMED10, TMEM106B, TMEM33, TMEM42, TOB2, TOPAZ1, TRMT61A, TUBB, TXNL4B, VRK2, VWDE, XPNPEP3, XRCC3, XRCC6, ZC2HC1C, ZC3H7B, ZFHX3, ZFYVE21, ZKSCAN7, ZNF197, ZNF35, ZNF445, ZNF501, ZNF502, ZNF660, ZNF821, ZNF852
Column: 42003_2022_3031_MOESM6_ESM.xlsx-Supplementary_Data_7b-Unnamed_5
Caption: previous study of Finucane and colleagues19 (Methods), using transcriptome-wide and genome-wide reference data of **4**  Suppl Data 4-15

Genes (201): ACOT12, ADAMTSL3, ADAMTSL4, ADCK2, ADCY2, ADD3, ADRA2B, ALPK3, ANK3, ANKRD23, ANKRD36, ANKRD36C, ANKRD39, ANP32E, APH1A, ARID5A, ASB16, ASTL, ATP13A1, ATXN7L3, BANF1, BBS1, BORCS8, BRAF, BRMS1, C11orf86, C1orf54, CA14, CACNA1C, CAPN3, CATSPER1, CCDC87, CCNDBP1, CCS, CD248, CD47, CDAN1, CIAO1, CIART, CILP2, CNIH2, CNNM3, CNNM4, CST6, CTSF, DAGLA, DENND2A, DNAH1, DPP3, DUSP2, ECM1, EIF1AD, EPB42, EPM2AIP1, FADS1, FADS2, FADS3, FAHD2B, FAM178B, FEN1, FSTL5, G6PC3, GAL3ST3, GANC, GATAD2A, GLT8D1, GLYCTK, GMIP, GNL3, GOLGA6L4, GPAT2, GRIN2A, HAPLN4, HAUS2, HDAC5, HHLA2, HROB, IFT57, ITIH1, ITIH3, ITIH4, ITPRIPL1, KANSL3, KCNS1, KLC2, LHFPL3, LMAN2L, LPAR2, LRFN4, LRRC57, MATN4, MAU2, MEF2B, MLH1, MRPL11, MRPS21, MRPS33, MUSTN1, MYRF, NAGS, NCAPH, NDUFA13, NDUFB2, NEK4, NISCH, NMB, NPAS4, NT5DC2, OTUD7B, PABPC1L, PACS1, PBRM1, PBX4, PC, PELI3, PHF7, PI3, PLA2G4F, PLEKHO1, PPM1M, PPY, PRPF3, PUS7, PYY, RAB1B, RAB3IL1, RBM4, RBM4B, RCE1, RFT1, RFXANK, RHOD, RIMS1, RIN1, RPRD2, RPS6KA2, SART1, SCN2A, SCN3A, SEC11A, SEMA3G, SEMA4C, SEMG1, SEMG2, SF3B2, SFMBT1, SHANK2, SLC28A1, SLC29A2, SLC4A1, SLPI, SNAP23, SNRNP200, SPCS1, SPTBN2, SRPK2, SSBP2, STAB1, STARD7, STIMATE, STK4, SUGP1, SYT12, TARS2, TGM5, THSD7A, TLR9, TM6SF2, TMEM101, TMEM127, TMEM151A, TMEM178B, TMEM258, TMEM62, TMEM87A, TMUB2, TNNC1, TOMM34, TOP6BL, TRANK1, TSSK6, TTBK2, TWF2, UBR1, UBTF, VPS39, VPS45, WDR73, WDR82, WFDC12, WFDC5, XPNPEP1, YIF1A, YJEFN3, ZCCHC2, ZDHHC24, ZNF101, ZNF106, ZNF14, ZNF592, ZSCAN2
Column: 42003_2022_3031_MOESM6_ESM.xlsx-Supplementary_Data_7b-Unnamed_6
Caption: previous study of Finucane and colleagues19 (Methods), using transcriptome-wide and genome-wide reference data of **4**  Suppl Data 4-15

Genes (26): ARTN, ATP6V0B, B4GALT2, CCDC24, DHODH, DHX38, DPH2, DUSP6, HP, HPR, IPO13, KDM4A, MEF2C, PCDH7, PMFBP1, POC1B, PPP1R3A, PTPRF, SEMA6D, SORCS3, SPAG16, ST3GAL3, TMEM161B, TXNL4B, VWC2L, ZFHX3
Column: 42003_2022_3031_MOESM6_ESM.xlsx-Supplementary_Data_7b-Unnamed_7
Caption: previous study of Finucane and colleagues19 (Methods), using transcriptome-wide and genome-wide reference data of **4**  Suppl Data 4-15

Genes (32): ADO, ADSL, AMT, BCL11A, BLTP1, BOLA2, CAMK2G, CCDC122, CSNK1A1, DAG1, FES, FUBP1, GIGYF1, GPX1, GSDMB, INO80E, LACC1, MIEN1, MIER1, NPIPB11, NR5A2, NTN5, ORMDL3, PGAP3, RAPGEFL1, RASGRP1, RBM6, SEMA3F, SGSM3, SLC25A20, TCAP, TNNI1
Column: 42003_2022_3031_MOESM6_ESM.xlsx-Supplementary_Data_11-Unnamed_7
Caption: previous study of Finucane and colleagues19 (Methods), using transcriptome-wide and genome-wide reference data of **4**  Suppl Data 4-15

Genes (7): INO80E, NR5A2, PPP3CA, SATB2, SF3B1, SGSM3, ZC3H7B
Column: 42003_2022_3031_MOESM6_ESM.xlsx-Supplementary_Data_14-Unnamed_0
Caption: previous study of Finucane and colleagues19 (Methods), using transcriptome-wide and genome-wide reference data of **4**  Suppl Data 4-15

Genes (26): BOLA2, CORO1A, CSNK1A1, DESI1, EP300, FIMP1, GDPD3, HIRIP3, INO80E, L3MBTL2, MAPK3, MGAT3, NPIPB11, NR5A2, PPP3CA, SATB2, SEPHS2, SF3B1, SGSM3, SNU13, SREBF2, TBC1D10B, ZC3H7B, ZNF48, ZNF629, ZNF688
Column: 42003_2022_3031_MOESM6_ESM.xlsx-Supplementary_Data_15-Unnamed_0
Caption: previous study of Finucane and colleagues19 (Methods), using transcriptome-wide and genome-wide reference data of **4**  Suppl Data 4-15

Genes (11): CORO1A, CSNK1A1, EP300, GDPD3, MAPK3, MGAT3, NR5A2, PPP3CA, SEPHS2, SF3B1, ZNF688
Column: 42003_2022_3031_MOESM6_ESM.xlsx-Supplementary_Data_15-Unnamed_18
Caption: previous study of Finucane and colleagues19 (Methods), using transcriptome-wide and genome-wide reference data of **4**  Suppl Data 4-15

Paper: PMC8776955
